Paper: PMC5923262 (part 3 of 3)
Source: Rummagene, which extracts columns of genes from supplementary tables. Genes are given as human symbols even where the study used another organism, and not in the table's order.

Column: 41467_2018_4081_MOESM12_ESM.xlsx-Sheet1-Unnamed_1
Caption: In this work, we identified 5**10**  Supplementary Data 10
Genes (223): ACTB, ACTBL2, ACTC1, ADAMTS1, ADAMTSL1, AGFG1, AGFG2, AKAP11, ALMS1, AMBRA1, ANKRD17, APMAP, APP, ARID1A, ARID3B, ATF2, ATXN1L, ATXN2, ATXN7, ATXN7L1, B3GALNT1, BAZ2A, BCORL1, BPTF, C16orf54, CALU, CANX, CCDC6, CD47, CD99, CDK12, CDK8, CDKN2AIP, CGREF1, CHAMP1, CLASP1, CNOT2, CNOT4, CNPY3, COCH, CPD, CRTC2, CTSB, CTSD, CYFIP1, DCTN1, DIDO1, DNM2, DTX2, EBP, EDC4, EDEM1, EEF1A1, EEF1A2, EMD, EMSY, ENDOD1, EPB41L2, EPC1, EPHB6, ERP44, FAM193A, FAS, FBLN2, FNBP4, FOXA1, FOXC1, FOXK1, FOXP1, FSTL1, GALNT2, GAPDH, GATA2, GATA3, GATA4, GNPTG, GOLM2, GPC4, GREB1, GSE1, H3-5, HCFC1, HIPK2, HMGB1, HSPA8, HSPB1, HYOU1, IFFO1, INTS12, IRF2BPL, ITGB1, KANSL3, KDM3B, KIF13A, KLF12, KRT18, KRT8, LMAN1, LMNA, LPP, LRP1, LRP8, LY9, MAN1B1, MATR3, MCFD2, MED1, MEX3B, MGA, MGAT1, MGAT2, MIA3, MINPP1, MLLT10, MLLT6, MNT, MUC5B, MZB1, NAV1, NCOA3, NCOR1, NCOR2, NCSTN, NECTIN1, NFIA, NID1, NIPBL, NUCB1, NUFIP2, NUP153, NUP214, P3H3, PACS1, PARD3, PAX6, PDLIM5, PEAK1, PFN1, PGR, PHF21A, PICALM, PLS3, POGZ, POLRMT, POM121C, PPP1R12A, PPT1, PRDX1, PRKCSH, PROSER1, PRRC2C, PSAP, PTTG1IP, PUM1, QSER1, RAD23B, RANBP2, RBM14, RBM27, RBM4, RECK, REL, RIPOR1, RPRD2, RRP1B, RUVBL1, SAP130, SAP30BP, SCAF1, SDF2L1, SEC16A, SEC24B, SETD1A, SETD5, SFPQ, SHANK2, SLC29A1, SMG7, SMOC1, SMYD4, SPEN, SPTBN1, SPTY2D1, TACSTD2, TAF6, TCF3, TET1, TEX2, TFAP4, TFRC, TGOLN2, TJP1, TLE3, TMED9, TMTC3, TP53BP1, TPR, TRIM33, TRIP6, TUBB3, TXNDC5, UBAP2, UBAP2L, UBN1, UBN2, UBQLN2, VEZF1, VIM, VLDLR, VPS37A, WAC, XYLT2, YTHDF3, ZFR, ZHX3, ZMYND8, ZNF207, ZNF281, ZNF362, ZNF503, ZNF512B, ZNF609, ZNF703

Column: 41467_2018_4081_MOESM6_ESM.xlsx-Sheet1-Unnamed_1
Caption: cells; 3052 sites were identified on 1301 proteins in HEK 293T cells (Supplementary Data **4**)  Supplementary Data 4
Genes (1286): AARS1, ABCA1, ABCA2, ABCA5, ABCA7, ABCA8, ABCB1, ABCD3, ABHD10, ABHD14A, ABI3BP, ACAN, ACE, ACE2, ACHE, ACLY, ACP2, ACP3, ACVR1, ACVR2A, ACVR2B, ADAM10, ADAM11, ADAM15, ADAM17, ADAM21, ADAM22, ADAM23, ADAM9, ADAMTS1, ADAMTS10, ADAMTS12, ADAMTS15, ADAMTS19, ADAMTS2, ADAMTS3, ADAMTS7, ADAMTSL4, ADCYAP1R1, ADGRA2, ADGRA3, ADGRB2, ADGRB3, ADGRE2, ADGRG2, ADGRG6, ADGRL1, ADGRL2, ADGRL3, ADGRV1, ADORA1, ADRA2C, AFG2A, AGPAT1, AGRN, AGTR1, AKAP1, ALCAM, ALG12, ALG9, ALMS1, ALPL, AMIGO1, AMIGO2, ANGPTL2, ANKRD17, ANO5, ANO6, ANTXR1, AP2A2, APLP2, APMAP, APP, ARHGAP17, ARMCX3, ARMH4, ARSB, ARSD, ARSJ, ARSK, ARSL, ASAH1, ASIC1, ASPH, ASTN1, ATF6, ATF6B, ATG9A, ATP1B1, ATP1B2, ATP1B3, ATP6AP1, ATP6V0A1, ATP6V0A2, ATP6V0E1, ATRAID, ATRN, ATRNL1, ATXN2, B3GALNT2, B3GAT1, B3GLCT, B3GNT2, B3GNT5, B4GALNT3, B4GALNT4, B4GALT3, B4GALT5, B4GALT6, BACE1, BAMBI, BARD1, BAZ2A, BCAM, BCHE, BMP1, BMP2, BMP8B, BMPER, BMPR2, BPNT2, BRCA1, BSCL2, BSG, BST2, BTD, BTN2A1, BTN2A2, C1QTNF1, C1RL, C1orf159, C6orf89, CA11, CA12, CABLES1, CACHD1, CACNA1C, CACNA1H, CACNA2D1, CACNA2D2, CADM1, CADM2, CADM4, CALCRL, CALR, CANT1, CASD1, CCDC126, CD101, CD109, CD151, CD164, CD1D, CD207, CD276, CD34, CD38, CD40, CD44, CD46, CD47, CD48, CD5, CD55, CD58, CD59, CD63, CD7, CD70, CD74, CD80, CD82, CD83, CD9, CDC50A, CDC50B, CDC5L, CDH10, CDH12, CDH13, CDH15, CDH18, CDH2, CDH23, CDH7, CDHR1, CDKN2AIP, CDNF, CDON, CEACAM5, CELSR1, CELSR2, CEMIP2, CEP170, CERCAM, CERS2, CERS5, CERS6, CES3, CHPF, CHPF2, CHRD, CHRDL1, CHST10, CHST11, CHST12, CHST13, CHST14, CHST15, CHST3, CHST6, CHST7, CHST9, CHSY1, CHSY3, CILP2, CLCN2, CLCN3, CLCN5, CLDN12, CLDND1, CLIC1, CLMP, CLN5, CLPTM1, CLPTM1L, CLSTN3, CLU, CNN3, CNNM2, CNNM3, CNNM4, CNOT3, CNPY3, CNTFR, CNTN1, CNTNAP1, CNTNAP3B, COCH, COL11A1, COL12A1, COL14A1, COL18A1, COL21A1, COL24A1, COL26A1, COL2A1, COL4A2, COL5A1, COL5A2, COL6A1, COL6A2, COL6A3, COL6A6, COLEC12, COLGALT1, COLGALT2, CPD, CPE, CPM, CPQ, CPVL, CR2, CRB1, CREB3, CREB3L2, CREG1, CRELD1, CRELD2, CRHR1, CRLF1, CRTAP, CSGALNACT2, CSNK2A1, CSPG4, CTBS, CTSA, CTSB, CTSC, CTSF, CTSH, CTSL, CTSV, CXADR, CXCL16, CYB5R3, DAG1, DCBLD1, DCBLD2, DCHS1, DCHS2, DCP1B, DDR2, DGCR2, DISP1, DISP2, DKK3, DLD, DLL1, DLL4, DNASE2, DPP4, DPY19L3, DPY19L4, DSC2, DSE, DSG2, DTWD1, ECE1, ECEL1, EDA2R, EDEM1, EDEM3, EDIL3, EDNRA, EEF1A1, EFCAB14, EFNA1, EFNA2, EFNA5, EFNB1, EFNB2, EFNB3, EGFLAM, EGFR, EHMT1, EIF2AK3, EIF3L, ELAPOR1, ELAPOR2, ELFN1, ELFN2, EMB, EMC1, EMC10, EMD, EMID1, EMILIN1, EMILIN2, EMILIN3, EML4, EMP3, ENPEP, ENPP1, ENPP3, ENPP4, ENPP5, ENTPD1, ENTPD2, ENTPD5, ENTPD7, EOGT, EPCAM, EPHA2, EPHA3, EPHA4, EPHA5, EPHA8, EPHB1, EPHB2, EPHB3, EPHB4, EPN2, ERAP1, ERAP2, ERBB2, ERBB3, ERBB4, ERFE, ERGIC2, ERGIC3, ERLEC1, ERMP1, ERN1, ERO1A, ERO1B, ERV3-1, ESAM, EXT1, EXT2, EXTL2, EXTL3, F11R, F3, FAM171A1, FAM171A2, FAM174A, FAM20C, FAM234A, FAM234B, FAS, FAT1, FAT3, FAT4, FBLN1, FBLN2, FBLN5, FBLN7, FBN1, FBN2, FCGRT, FGFR1, FGFR2, FGFR3, FGFR4, FGFRL1, FGL2, FJX1, FKBP10, FKBP14, FKBP7, FKBP9, FKRP, FKTN, FLRT1, FLRT3, FLT1, FLT4, FMOD, FN1, FNDC10, FOLR1, FOXJ3, FOXK2, FOXRED2, FRAS1, FREM2, FRRS1, FST, FSTL1, FSTL3, FSTL4, FTH1, FUCA1, FUCA2, FUT4, FZD1, FZD2, FZD4, FZD5, FZD8, FZD9, GAA, GABBR1, GABBR2, GABRD, GAL3ST1, GALC, GALNS, GALNT1, GALNT10, GALNT13, GALNT3, GALNT4, GALNT5, GALNTL6, GANAB, GAS1, GAS6, GBA1, GCNT1, GCNT2, GDE1, GDF15, GDPD5, GFRA1, GFRA2, GGCX, GGH, GGT1, GGT7, GINM1, GJB4, GLA, GLB1, GLB1L, GLCE, GLG1, GLMP, GLRB, GLT8D1, GLT8D2, GM2A, GNPTAB, GNPTG, GNS, GOLIM4, GOLM1, GOLM2, GPAA1, GPC1, GPC3, GPC4, GPC5, GPM6B, GPR107, GPR155, GPR180, GPR20, GPR37, GPRC5B, GRID1, GRID2, GRN, GTF2I, GUSB, GXYLT1, GXYLT2, HEG1, HEXA, HEXB, HEXIM2, HFE, HGSNAT, HHIP, HLA-A, HLA-B, HLA-C, HLA-DMB, HLA-DPA1, HLA-DQA1, HLA-DQB2, HLA-DRA, HLA-DRB1, HLA-DRB5, HLA-E, HLA-F, HMBOX1, HMCN1, HMGCR, HNRNPH1, HPSE, HPX, HS2ST1, HS6ST1, HS6ST2, HSP90AA1, HSP90AB1, HSP90B1, HSPA13, HSPA8, HSPG2, HYAL2, HYOU1, ICAM2, ICAM3, ICAM4, ICAM5, ICOSLG, IDS, IDUA, IFNAR1, IFNAR2, IFNGR1, IGDCC4, IGF1R, IGF2R, IGFBPL1, IGLON5, IGSF1, IGSF21, IGSF3, IGSF8, IKBIP, IL10RB, IL11RA, IL13RA1, IL17RA, IL17RB, IL17RC, IL17RD, IL18R1, IL1RAP, IL1RAPL1, IL4R, IL6R, IL6ST, ILDR2, INHBE, INSR, INTS12, IRF2BP2, ISM2, ITFG1, ITGA1, ITGA2, ITGA3, ITGA4, ITGA5, ITGA6, ITGA7, ITGA8, ITGA9, ITGAL, ITGAV, ITGB1, ITGB2, ITGB3, ITGB5, ITGB8, ITIH5, ITM2B, JAG1, JAG2, JAM2, JAM3, JMJD1C, JPH1, KCNC1, KCNH2, KCNMB4, KHSRP, KIAA0319L, KIAA1549, KIAA1549L, KIAA2013, KIRREL1, KIT, KITLG, KREMEN1, KRTAP26-1, L1CAM, LAIR1, LAMA1, LAMA2, LAMA3, LAMA4, LAMA5, LAMB1, LAMB2, LAMC1, LAMC3, LAMP1, LAMP2, LAMP3, LARGE1, LAYN, LDLR, LDLRAD3, LEMD2, LEMD3, LEPR, LFNG, LGALS3BP, LGMN, LGR4, LGR5, LHCGR, LIFR, LINGO1, LINGO3, LIPA, LMAN2, LMAN2L, LMBRD1, LMF1, LMF2, LMLN, LNPEP, LOX, LOXHD1, LOXL2, LOXL3, LOXL4, LPAR3, LPL, LRFN1, LRFN3, LRFN4, LRIG1, LRIG2, LRIG3, LRP1, LRP10, LRP11, LRP12, LRP1B, LRP2, LRP3, LRP4, LRP5, LRP6, LRP8, LRPAP1, LRPPRC, LRRC15, LRRC32, LRRC4B, LRRC8A, LRRC8B, LRRC8E, LRRN4CL, LRRTM2, LSAMP, LTBP1, LTBP3, LTBP4, LTBR, LTK, LUM, LUZP2, M6PR, MAGT1, MAN1A1, MAN2A1, MAN2A2, MAN2B1, MAN2B2, MANBA, MAP2K1, MBTPS1, MBTPS2, MCAM, MCOLN1, MDGA1, MDGA2, MED14, MEGF10, MEGF6, MEGF8, MEGF9, MEIOB, MELTF, MERTK, MET, METTL21A, METTL2B, METTL9, MFAP3L, MFAP4, MFGE8, MFSD6, MGAT2, MGAT3, MGAT4B, MGAT5, MGAT5B, MIA3, MICA, MICB, MINPP1, MLXIP, MME, MMP15, MMP16, MMS22L, MOGS, MOXD1, MPZL1, MPZL2, MRC2, MXRA8, MYCBP2, MYORG, MYRF, NAAA, NAALAD2, NAGA, NAGLU, NAGPA, NARS2, NBL1, NBN, NCAM1, NCAM2, NCEH1, NCLN, NCR3LG1, NCSTN, NDST1, NDST2, NECTIN1, NECTIN2, NECTIN3, NEGR1, NEK5, NELL1, NELL2, NEMP1, NEO1, NEU1, NFASC, NFE2L1, NFE2L3, NFIC, NHLRC3, NID2, NIPBL, NLGN1, NOMO3, NOP56, NOTCH1, NOTCH2, NOTCH3, NPC1, NPC2, NPTN, NPTX1, NPTX2, NPTXR, NRCAM, NRP1, NRP2, NRXN2, NRXN3, NT5E, NTN3, NTRK1, NTRK2, NUDCD1, NUDCD2, NUFIP2, NUP153, NUP210, NUP50, NXPE3, NXPH4, OCA2, OGFOD3, OLFM2, OLFML2A, OLFML3, OR8B2, OS9, OSBPL6, OSMR, OSTM1, P2RX4, P3H1, P3H4, P4HA1, P4HA2, PACC1, PAM, PAN3, PANX1, PBXIP1, PCDH1, PCDH11X, PCDH17, PCDH18, PCDH19, PCDH20, PCDH7, PCDH9, PCDHB11, PCDHGC3, PCSK5, PCSK7, PCYOX1, PDGFC, PDGFRA, PEMT, PFN1, PGAP1, PGAP3, PGAP6, PHB1, PIEZO1, PIGG, PIGN, PIGO, PIGS, PIGT, PIGX, PIK3IP1, PKD1, PKD2, PLA2G15, PLAT, PLAUR, PLBD2, PLD3, PLOD1, PLOD2, PLOD3, PLPP3, PLTP, PLXDC2, PLXNA1, PLXNA2, PLXNA3, PLXNB1, PLXNB2, PLXNC1, PLXND1, PODXL, PODXL2, POFUT2, POFUT3, POFUT4, POGLUT1, POGLUT2, POGLUT3, POMGNT2, POMK, POMT1, POMT2, PON2, POPDC1, PPIA, PPIB, PPIC, PPID, PPIG, PPM1L, PPT1, PPT2, PRC1, PRCP, PRKCSH, PRKRA, PRNP, PROCR, PRPF8, PRRC2C, PRSS23, PRSS35, PRTG, PSAP, PTCH1, PTGFRN, PTGS1, PTGS2, PTK7, PTPN14, PTPRA, PTPRC, PTPRD, PTPRF, PTPRG, PTPRJ, PTPRK, PTPRM, PTPRO, PTPRS, PTPRU, PTPRZ1, PTTG1IP, PUM1, PUS3, PVR, PXDN, PXYLP1, PYGL, QPCT, QSER1, QSOX1, QSOX2, RAET1G, RAET1L, RBBP4, RBBP7, RBM12B, RBM14, RCC2, RCN1, RECK, RET, RFNG, RGMA, RGMB, RGPD3, RHBDF2, RNASEL, RNASET2, RNF122, RNF13, RNF130, RNF149, RNF168, RNF215, RNF43, ROBO1, ROR1, ROR2, RPN1, RPN2, RPRD2, RRP1B, RTN4R, RTN4RL2, RXYLT1, S1PR3, SCAF11, SCAND3, SCAP, SCARB1, SCARB2, SCARF2, SCN4B, SCPEP1, SCUBE1, SCUBE3, SDK1, SDK2, SECISBP2L, SEL1L, SEL1L3, SELENON, SELENOP, SELL, SEMA3A, SEMA3C, SEMA3E, SEMA3F, SEMA4B, SEMA4C, SEMA4D, SEMA4F, SEMA4G, SEMA6A, SEMA7A, SERPINE2, SERPINF1, SERPING1, SERPINH1, SERPINI1, SEZ6L2, SGCE, SGCZ, SGSH, SHISAL1, SHISAL2B, SIAE, SIDT1, SIDT2, SIL1, SIRPA, SLAIN2, SLC11A2, SLC12A2, SLC12A4, SLC12A6, SLC12A7, SLC12A9, SLC15A4, SLC1A3, SLC1A4, SLC1A5, SLC22A17, SLC22A5, SLC23A2, SLC26A2, SLC29A1, SLC2A1, SLC2A13, SLC2A4, SLC35A5, SLC36A4, SLC38A6, SLC39A10, SLC39A14, SLC39A6, SLC39A8, SLC3A2, SLC43A1, SLC44A1, SLC44A2, SLC44A5, SLC45A4, SLC46A1, SLC4A7, SLC5A3, SLC60A1, SLC6A11, SLC6A14, SLC6A15, SLC6A6, SLC7A1, SLC7A2, SLC9A6, SLC9A7, SLC9D1, SLCO4A1, SLCO4C1, SLCO5A1, SLIT1, SLIT2, SLIT3, SLITRK3, SLITRK5, SMARCC1, SMN1, SMO, SMPD1, SMPDL3A, SMPDL3B, SNED1, SOD1, SOD2, SORCS1, SORCS2, SORL1, SORT1, SOX2, SP2, SPINT2, SPOCK3, SPON1, SPPL2A, SPPL2B, SPRING1, SRC, SRPRA, SRSF3, SSR1, SSR2, ST3GAL1, ST3GAL2, ST3GAL3, ST3GAL4, ST3GAL5, ST3GAL6, ST6GALNAC2, ST6GALNAC3, ST6GALNAC6, ST8SIA4, ST8SIA6, STC2, STIM1, STT3A, STT3B, SUCO, SULF1, SULF2, SUMF1, SUMF2, SUN1, SUN2, SUSD1, SUSD5, SV2A, SVEP1, SYPL1, SZRD1, TACO1, TBC1D4, TBL2, TCTN1, TCTN2, TCTN3, TENM2, TENM3, TENM4, TFPI2, TFRC, TG, TGFB1, TGFBR2, TGFBR3, TGOLN2, THBD, THBS1, THBS3, THSD1, THSD7A, TICAM2, TIMP1, TLE1, TLE3, TLE4, TLL1, TLL2, TLR3, TLR6, TM2D1, TM2D3, TM9SF1, TM9SF3, TMC7, TMED4, TMED9, TMEFF1, TMEM106B, TMEM106C, TMEM108, TMEM130, TMEM131, TMEM131L, TMEM132A, TMEM132E, TMEM178B, TMEM179B, TMEM181, TMEM219, TMEM231, TMEM245, TMEM248, TMEM25, TMEM255A, TMEM259, TMEM59, TMEM62, TMEM63B, TMEM63C, TMEM67, TMEM87A, TMEM87B, TMEM9, TMPO, TMTC3, TMTC4, TMUB1, TMX3, TMX4, TNC, TNFRSF11A, TNFRSF19, TNFRSF1A, TNFRSF21, TNFRSF9, TOPBP1, TOR1A, TOR1AIP1, TOR1AIP2, TOR1B, TOR2A, TOR3A, TP53I13, TPBG, TPP1, TPST2, TRHDE, TRIM13, TRIP12, TRPV4, TSPAN13, TSPAN15, TSPAN17, TSPAN2, TSPAN3, TSPAN31, TSPAN33, TSPAN4, TSPAN9, TTC17, TTC6, TTYH3, TUBB4A, TUBB8, TUSC3, TWSG1, TXNDC11, TXNDC15, TXNDC16, TXNDC5, TYR, TYRO3, UBAP2L, UGGT1, UGGT2, UGT3A2, UGT8, ULBP2, ULBP3, UNC5A, UNC5B, UNC5C, UST, VASN, VCAN, VEGFC, VIPR1, VMP1, VSIG10, VSIR, VSTM4, VWA1, VWDE, WFS1, WNT10B, WNT11, WNT2B, WNT3A, WNT4, WNT5A, WNT5B, WNT6, XRCC6, YTHDF3, ZC3HAV1, ZFR, ZNF326, ZNF519, ZNF608

Column: 41467_2018_4081_MOESM10_ESM.xlsx-Sheet1-Unnamed_1
Caption: 524 of identified membrane proteins are type-I membrane proteins, 177 are type II, and 34**8**  Supplementary Data 8
Genes (297): ACE2, ACKR3, ACVR1, ACVR2A, ACVR2B, ADAM22, ADCYAP1R1, ADGRA2, ADGRA3, ADGRB2, ADGRB3, ADGRE2, ADGRF4, ADGRG1, ADGRG2, ADGRG6, ADGRL1, ADGRL2, ADGRL3, ADGRV1, ADORA1, ADRA2C, AGTR1, ANPEP, ANTXR1, ATRN, BCAM, BMPR2, CALCR, CALCRL, CD226, CD244, CD27, CD274, CD38, CD3D, CD3G, CD4, CD40, CD44, CD46, CD55, CD7, CD80, CDHR1, CELSR1, CELSR2, CELSR3, CHRNA3, CHRNA5, CNR2, CNTFR, COLEC12, CR2, CRHR1, CRLF1, CXADR, DAG1, DDR2, DGCR2, DNER, DPP4, DRD1, EDA2R, EDNRA, EFNB2, EFNB3, EGFR, EPHA1, EPHA2, EPHA3, EPHA4, EPHA5, EPHA8, EPHB1, EPHB2, EPHB3, EPHB4, EPHB6, ERBB2, ERBB3, ERBB4, F11R, FAS, FCGRT, FGFR1, FGFR2, FGFR3, FGFR4, FGFRL1, FLT1, FLT3, FLT4, FOLR1, FZD1, FZD2, FZD3, FZD4, FZD5, FZD6, FZD7, FZD8, FZD9, GABBR1, GABBR2, GABRA1, GABRA6, GFRA1, GFRA2, GFRA3, GLRB, GPR158, GPR174, GPR20, GPR37, GPR39, GPR87, GPRC5B, GRID1, GRID2, GRIK2, GRIK3, GRM4, HYAL2, ICAM1, IFNAR1, IFNAR2, IFNGR1, IGF1R, IGF2R, IGSF1, IL10RB, IL11RA, IL13RA1, IL17RA, IL17RB, IL17RC, IL17RD, IL18R1, IL1RAP, IL1RAPL1, IL27RA, IL2RG, IL4R, IL6R, IL6ST, IL9R, IMPG2, INSR, ITGA1, ITGA2, ITGA3, ITGA4, ITGA5, ITGA6, ITGA7, ITGA8, ITGA9, ITGAL, ITGAV, ITGB1, ITGB2, ITGB3, ITGB4, ITGB5, ITGB6, ITGB7, ITGB8, ITPR1, KIR3DL2, KIT, LAIR1, LAMP1, LDLR, LDLRAD3, LEPR, LGR4, LGR5, LHCGR, LIFR, LPAR3, LRP1, LRP10, LRP11, LRP12, LRP1B, LRP2, LRP3, LRP4, LRP5, LRP6, LRP8, LTBR, LTK, M6PR, MERTK, MET, MRC2, MST1R, NCAM1, NCOR2, NECTIN1, NECTIN2, NECTIN4, NOTCH1, NOTCH2, NOTCH3, NPC1, NPTXR, NRP1, NRP2, NTRK1, NTRK2, NTSR1, OR51D1, OR8B2, OSMR, P2RX4, P2RX7, P2RY14, P2RY8, PDGFRA, PILRA, PLAUR, PLXNA3, PLXNB1, PLXNB2, PLXNB3, PLXND1, PRLR, PROCR, PTCH1, PTGER3, PTK7, PTPRD, PTPRF, PTPRK, PTPRM, PTPRO, PTPRS, PTPRU, PVR, RAMP3, ROBO1, ROR1, ROR2, RTN4R, RTN4RL1, RTN4RL2, S1PR3, SCARA5, SCARB1, SCARB2, SCARF2, SELPLG, SEMA4D, SLAMF6, SLC1A5, SLC22A17, SLC7A1, SMO, SORL1, SORT1, SRPRA, STAB2, SUSD2, TFRC, TGFBR2, TGFBR3, THBD, THRAP3, TLR2, TLR3, TLR6, TLR7, TLR9, TMEM219, TNFRSF10A, TNFRSF10C, TNFRSF11A, TNFRSF11B, TNFRSF14, TNFRSF19, TNFRSF1A, TNFRSF21, TNFRSF4, TNFRSF8, TNFRSF9, TSHR, TYRO3, UNC5A, UNC5B, UNC5C, VIPR1, VIPR2, VLDLR, VSIR
